Gene lists read by software from the paper's tables and supplementary files (Rummagene). Names were converted to human gene symbols, whatever the organism studied; row order is not kept.

Genes (59): ADH1B, ADIPOQ, AOC1, BRD4, BRICD5, CA3, CCL13, CD209, CD36, CD79B, CDC37L1, CDHR1, CFD, CPNE2, CYTIP, DGAT2, FABP4, FCMR, FOXP4, GALNT8, GEMIN8, GPD1, HIF3A, HOXA11, IL33, IRAG2, KLB, LPL, MAGEA10, MAOA, MFSD2A, MMP11, MMP14, MRC1, MS4A1, MSX1, MYCN, NR4A3, PIGR, PIM2, PIR, PLCG2, PLIN1, PLIN4, PRPF40B, PXDN, RBP7, S100A9, SAA2, SEMA3G, SERPINA5, SLC19A3, SYK, TM9SF4, TRAF7, TRIL, USP53, ZDHHC1, ZDHHC2
Column: mmc1.xlsx-Supplementary_Table_2-Supplementary_Table_2_Results_from_differentially_expression_analysis_focused_on_therapy-resistant_status

Genes (188): ABCC3, ABCF1, ABLIM3, ACP3, ANKRD55, ANTXR2, ANXA4, AOC1, ARSL, ATP8A2, ATPAF1, BCAS1, BCL7A, BNC2, C2orf72, CACNA1H, CCN5, CCND2, CD302, CD36, CD37, CD40LG, CFAP45, CHRNA7, CLDN11, CLDN18, CLGN, CMTM6, COL16A1, COLEC11, CPZ, CREB3L1, CRTAP, DCAF6, DKC1, DNAI7, DPYSL2, DTWD1, DYDC2, EFHC2, EMX2, ENG, EPHX4, ETV6, F5, FAM180A, FHAD1, FIBIN, FLRT2, FMR1, FOLR2, FOXL2NB, FRY, FTSJ3, FXYD2, G0S2, GALNT6, GASK1B, GLRX, GNAI1, GOLGA8N, GPRASP1, GPX2, GPX3, GSTM5, GXYLT1, HEY2, HLF, HNF4A, HNMT, HNRNPAB, HOXA13, HS3ST1, HTRA1, HYDIN, IGFBP4, INCENP, INPPL1, IRF8, ISLR, ITM2A, JAM3, KCNK9, KDM2A, KSR2, LAMP5, LARGE1, LFNG, LRP2, LYPD1, LYZ, LZTS3, MALL, MAOB, MAP3K5, MAPRE2, MCC, MFAP4, MRGPRF, MTUS2, MYO3A, NASP, NDUFA5, NHSL3, NOS1AP, NPFFR1, NR1H4, NR2F1, NTMT1, OGN, OLFML1, PCDH19, PEG3, PLAC8, PLBD2, PLCXD3, POLE3, POTEH, PRAG1, PRDM6, PSMD2, PTPRA, PTPRN2, PTPRZ1, RASGEF1C, RASGRF2, RBBP8, RBMS3, RBPMS, RCN2, REG4, REST, RFTN2, RIBC2, RNASE4, RPL13, S100A13, S100P, SAMD5, SCN7A, SEMA3E, SERPINE2, SFTA2, SIX1, SLC12A2, SMAD9, SMC1A, SMC1B, SMG7, SORBS3, SPON2, SRPX2, SSRP1, STAR, STARD9, STMN2, STRBP, SYDE1, SYNPO, SYTL5, TBC1D2B, TBC1D4, TCF21, TCF23, TEC, TESMIN, TIMP1, TIMP2, TINAGL1, TMEM176A, TMEM233, TMEM98, TPT1, TRABD2A, TRIOBP, TSPAN4, TSPAN8, UBE2K, UBXN8, UPF1, USH1C, USP53, VIL1, WDR13, XPR1, YEATS4, ZCRB1, ZFHX4
Column: mmc1.xlsx-Supplementary_Table_3-Supplementary_Table_3_Results_from_differentially_expression_analysis_in_OvC_patients_divided_by_their_median_value_of_telomere_lentgh_in_tumor_tissue

Paper: PMC11268197
